Source: Rummagene, which extracts columns of genes from supplementary tables. Genes are given as human symbols even where the study used another organism, and not in the table's order.

Genes (17): GABRA5, GABRB3, PCDHGA1, PCDHGA2, PCDHGA3, PCDHGA4, PCDHGA5, PCDHGA6, PCDHGA7, PCDHGA8, PCDHGA9, PCDHGB1, PCDHGB2, PCDHGB3, PCDHGB4, PCDHGB5, PCDHGB6
Column: 40246_2023_Article_483.nxml--Genomic_annotation
Caption: Only DMRs which had fold-changes ≥ 3.**5**  Differentially methylated regions (DMRs) with fold change values above 3.5 after comparing individuals with RAEBII MDS subtype against individuals with MDS but without an excess of blastsCpG40370PCDHGB6PCDHGA1PCDHGA2PCDHGA3PCDHGB1PCDHGA4PCDHGB2PCDHGA5PCDHGB3PCDHGA6PCDHGA7PCDHGB4PCDHGA8PCDHGB5PCDHGA9CpG14631GABRB3GABRA5

Paper: PMC10127336
